Gene lists read by software from the paper's tables and supplementary files (Rummagene). Names were converted to human gene symbols, whatever the organism studied; row order is not kept.

Genes (9): CIB2 TMEM106B GLI4 NCLN OS9 EPOP RGS12 BCL9 TMEM151A
Column: 12864_2025_Article_12490.nxml-Table_3-External_Gene_Name

Genes (10): EHBP1 FSIP2 UPF2 GRAMD1C VDAC3 FEM1C NAV3 ALMS1 HSP90AA1 EVI5
Column: 12864_2025_Article_12490.nxml-Table_4-External_Gene_Name

Genes (199): RABGAP1 CIMAP1D REV3L ZMIZ2 SGSM2 OSGIN1 JCHAIN ACE EHD1 LIMK1 PEDS1 OAZ3 MAST2 RAB26 TRIM42 RABAC1 ANKRD35 PCSK4 RNASE6 HERPUD1 SUN2 SMCP ISG20L2 MARCHF2 CIB2 RFFL SNRNP40 UPF2 NPEPL1 TSSK2 GPR161 TRIM66 LRRC8B SEC61A2 CSNK1G2 TMEM151A JCAD BPIFA3 PARG CAMKV KIF2C PSPC1 MROH7 NAV3 SPACA9 PAXX AGBL5 CARF RGS12 NEURL4 PHC1 CHPT1 NUPR2 TRAM1 ABCF2 RNF19B ANKRD13B KCTD3 DNAJB2 ILK WBP2 G6PD CIC ARID4A HGS CPLANE1 EPOP NUP153 LARP1B NT5M CARM1 LRRC51 ZNF644 TMBIM6 PHC2 CDC25B OS9 PGAP2 TTC7A MAPK6 DEAF1 ANKRD53 FUNDC2 MROH1 TOM1L2 POMT1 PDLIM7 MED13 CHCHD5 DMWD BOP1 FSIP2 EHBP1 MYO7B PACS2 PRKCD CTSF SYNGR2 CHD5 FEM1C SUCO TBR1 ADRM1 FAM193A TSSK6 CAPG ALMS1 GLB1L HDAC11 ZBBX GRAMD1C KANSL1L SRMS TMEM260 EVI5 SETD1B MROH5 RFX1 TENT5C DYRK1B PDE4A UBA52 ATG9A CRIP2 MEX3D ESR1 ASPH WDR13 EYA2 AEBP2 AKT2 BSN DENND2B YIPF3 AURKAIP1 MFAP3L SPEM2 CSPP1 USP34 WSB2 LPIN1 TAX1BP1 CUX1 ZNRF4 CCHCR1 AKAP1 SNX21 PITPNM1 SDCCAG8 WASHC1 SLC38A10 VDAC3 LDHC STRADA SACK1F DUSP22 VWA5B1 GPR137 TRIM17 SPATA20 DUSP4 BCL9 DUSP18 RAB3IL1 GPM6A SPATA19 NEURL1 ORAI2 SLC45A4 UBQLNL UBXN11 GTPBP2 WWP2 TMEM106B NCLN HSP90AA1 HNRNPUL1 BRD1 CDK16 LRRC49 SPATC1 TSGA10 RNF44 TBATA ARRDC1 UBQLN3 HDLBP PARN SEPTIN5 ZNF592 FOXP4 ZNF629 KIF21B CCDC33 ENOPH1 OSBP2 SAE1 GLI4 GRINA
Column: 12864_2025_12490_MOESM6_ESM.csv--external_gene_name

Genes (53): CIB2 HSP90AA1 EHBP1 PGAP2 NCLN GRAMD1C FEM1C NUPR2 GTPBP2 UPF2 DEAF1 G6PD KANSL1L MYO7B FOXP4 GLI4 CAMKV JCAD JCHAIN PARG BCL9 SDCCAG8 BSN ZNF644 DNAJB2 ARID4A OS9 TMEM260 NAV3 TAX1BP1 MED13 EPOP AKAP1 CDC25B FSIP2 RNF44 YIPF3 SMCP DMWD ALMS1 AURKAIP1 TMEM151A USP34 RGS12 SACK1F PHC1 WASHC1 TMEM106B WDR13 EVI5 TBR1 FUNDC2 VDAC3
Column: 12864_2025_12490_MOESM8_ESM.csv--external_gene_name

Paper: PMC12906034
